Source: Rummagene, which extracts columns of genes from supplementary tables. Genes are given as human symbols even where the study used another organism, and not in the table's order.

Genes (62): GREM1 TSC2 BRCA1 SDHB POLE NTHL1 POLD1 CDK4 PTEN CHEK2 PRKAR1A FANCL FANCI NBN HOXB13 RAD51B TP53 VHL NF2 AXIN2 SMAD4 SDHA STK11 MSH3 NF1 MEN1 PALB2 PPP2R2A SDHC BRIP1 WT1 MLH1 MUTYH BARD1 CDH1 RAD51D SDHD KIT MET FLCN SDHAF2 MSH6 PTCH1 CDK12 FH RB1 RET RAD51C TSC1 CDKN2A FANCA BRCA2 BMPR1A PMS2 MSH2 ATM EPCAM CHEK1 APC PDGFRA EGFR RAD54L
Column: aging-12-102783-s001..xlsx-Sheet1-Gene
Caption: had an LP/P mutation. All the VUSs identified in our cohort are listed in **Supplementary Table 2**

Paper: PMC7066887
